Paper: PMC7084873
Gene lists read by software from the paper's tables and supplementary files (Rummagene). Names were converted to human gene symbols, whatever the organism studied; row order is not kept.

Column: ijms-21-01833.nxml--Abbreviation
Caption: primer concentration was 300 nM. Primer sequences and annealing temperatures can be seen in **Table 5**  Primer sequences used in the one-step RT–qPCRDECITGB1ITGAVER1ER2CDH1PGR
Genes (6): ITGB1, PTEN, PGR, CDH1, ITGAV, MIER1
